Paper: PMC12341297
Gene lists read by software from the paper's tables and supplementary files (Rummagene). Names were converted to human gene symbols, whatever the organism studied; row order is not kept.

Column: 12929_2025_Article_1170.nxml-Table_1-Modifying_enzyme_chemical
Genes (14): KAT2B, CARM1, OGA, PIM2, OGT, ROS1, MAPK8, PIAS3, KAT2A, PSMD14, AKT1, ULK1, EGLN3, EP300
